Gene lists read by software from the paper's tables and supplementary files (Rummagene). Names were converted to human gene symbols, whatever the organism studied; row order is not kept.

Genes (29): ABCF1 BCKDHA CDS2 EHBP1 EIF4B EIF4EBP1 EIF4EBP2 EPB41L2 EPPK1 EPS8L3 HMGCS1 HNF1B HSPB1 KRT18 LRP2 MAP4 NUCKS1 PABIR1 RAB11FIP1 SDAD1 SEC16A SH3KBP1 SNTB1 SQSTM1 SRP72 SYAP1 TJP1 TMPO TPI1
Column: oncotarget-08-56228.nxml--Unnamed_0
Caption: of 7 proteins down-phosphorylated and 24 proteins hyper-phosphorylated in HCV core expressing cells (Table **1**)  Proteins and peptides with modulated phosphorylation in HuH7 cells expressing HCV core proteinGene NamesBCKDHAIGHHS(ph)TSDDSSAY(ph)RSVDEVNYWDKSNTB1SH3KBP1RPS6KA3;RPS6KA6TPKDS(ph)PGIPPSANAHQLFRSDAD1FAM122AEIF4EBP1EIF4EBP2SRP72EHBP1DLSTS(ph)PKPS(ph)PIPS(ph)PVLGRTMPOSEC16ATPI1NUCKS1VVDYSQFQES(ph)DDADEDYGRDSGPPTKFAM21A;FAM21BCDS2MAP4EIF4BSYAP1HMGCS1EPB41L2EPPK1ABCF1HSPB1TJP1HNF1BEPS8L3LRP2RAB11FIP1KRT18SQSTM1

Paper: PMC5593557
